Source: Rummagene, which extracts columns of genes from supplementary tables. Genes are given as human symbols even where the study used another organism, and not in the table's order.

Genes (89): EDIL3, CCNB1, CCNA2, COL15A1, FAT1, NRCAM, SPINK1, MAD2L1, TKT, PEG10, CKAP2, HMMR, RRM2, AKR1B10, DEPDC1, ZWINT, ASPM, MAGEA6, LCN2, FGF13, KIF11, MAP2, DLG5, DLGAP5, MAGEA1, CDKN3, TOP2A, GPC3, CDKN2C, RACGAP1, MELK, DNAJC6, FIRRM, KIF4A, CCNB2, SLC38A6, CCNE2, NUSAP1, PBK, PRKAA2, ECT2, FAM169A, AKR1C3, TTK, STXBP6, TRIM16, SLC7A11, CDKN2A, IGF2BP3, TPX2, SULT1C2, CAP2, ACSL4, BUB1, PRC1, DHRS2, NDC80, ROBO1, CLGN, PTTG1, CENPA, ITGA6, SPP1, HOXA3, TXNRD1, NEK2, RRAGD, BUB1B, MAGEA3, LEF1, PRR11, CDC20, APOBEC3B, E2F8, KIF20A, CDK1, CENPF, DRC8, EZH2, CDKN2B, BIRC5, KIF14, CENPU, ENAH, AURKA, NCAPG, PCLAF, DTL, SMPX
Column: SJG-25-167.nxml--Gene_symbol
Caption: [Table 3], and another 7 of 15 genes were significantly correlated with patient's OS [**Supplementary Table S2**]  Cox regression analysis of overall survival in the training setHRCYP39A1CYP1A2CYP2B6CYP2C8CYP2C9CYP2E1CYP2C18CYP4A11CYP2A6CYP2A7CYP26A1CYP3A4CYP2C19CYP4F2PTGIS

Genes (174): HAL, SLC19A3, SLC22A7, ACADL, ADH1A, TDO2, SLCO4C1, FAM13A, HBB, ASPA, GLYAT, AKR1D1, CYP4F2, EPB41L4B, MT1G, KBTBD11, MT1F, PRG4, STEAP4, ADH6, HAMP, CLEC4M, TAT, ADRA1A, COLEC10, KLKB1, DCN, SRPX, RETREG1, BBOX1, SH3YL1, ASPN, MT1X, COLEC11, CLEC1B, SRD5A2, GNMT, IGF1, ART4, CXCL14, NDRG2, GLS2, GREM2, C7, EPB41L4A, CHST4, PLAC8, MASP1, GHR, ADAMTS13, ANK3, MARCO, MRC1, CIDEB, CYP3A4, STAB2, MBL2, SERPINA4, KDM8, FOS, CYP2C9, CYP2C18, C6, FBP1, KMO, GBA3, CFP, GSTZ1, G6PC1, CRHBP, OAT, ALDOB, MOGAT2, AFM, IL1RAP, SHBG, ANXA10, TCIM, MYO10, PLG, ZGPAT, MT1H, MT1HL1, CYP2A6, HAO1, RBMS3, SLC10A1, CYP2E1, IGFALS, SLC22A1, SLC1A1, ADH1C, LPA, NNMT, CYP2C19, CD1D, KCNN2, GADD45B, F9, IGFBP3, CYP2C8, TMEM45A, HGFAC, C9, SLCO1B3, PCK1, MASP2, RCAN1, VNN1, FCN3, MT2A, FOSB, KCND3, ZG16, PTGIS, GRAMD1C, HABP2, MFAP3L, TFPI2, CXCL2, ESR1, NAMPT, SOCS2, MT1E, LIFR, ANGPTL6, XDH, CD5L, DNASE1L3, ASS1, ADH1B, BHMT, AGXT, CA2, CYP26A1, MT1M, MCC, FGFR2, OLFML3, ITGA9, SPP2, THBS1, NPY1R, CETP, FETUB, NAT2, SLC7A2, CNDP1, LCAT, CYP39A1, CYP4A11, FCN2, BCHE, ECM1, APOF, HGF, GPM6A, TRPM8, ACSM3, ABCA8, CPEB3, CYP1A2, LY6E, KAZN, HAO2, PDGFRA, TENM1, ATF5, CYP2B6, CXCL12, AZGP1, RDH16, GYS2, CYP2A7
Column: SJG-25-167.nxml--Gene_symbol_1

Genes (16): CYP26A1, PTGIS, CYP2C9, CYP4F2, CYP2A6, CYP4A11, CYP2C19, CYP2A7, CYP39A1, CYP2B6, CYP2C8, CYP3A4, HR, CYP1A2, CYP2E1, CYP2C18
Column: SJG-25-167.nxml--Genes

Paper: PMC6526731
